Paper: PMC5589211
Source: Rummagene, which extracts columns of genes from supplementary tables. Genes are given as human symbols even where the study used another organism, and not in the table's order.

Column: mmc4.xls-B_HLA-I_predicted_neoepitopes-Hugo_Symbol; mmc4.xls-C_HLA_II_predicted_neopeitopes-Hugo_Symbol
Genes (156): DDX11 COL15A1 MED19 KMT2B ADGRL3 CPD PRG4 LRIG3 TLR7 FGFRL1 RUNX3 FRG1 TTN WNK3 ZMYND15 BMP5 NCKAP1 HNRNPCL1 MTPAP MICB PDZD4 TUSC3 HADHB SPHKAP EYS FNDC11 NBPF1 OR4K1 SIPA1L2 CEP135 SGIP1 ZNF512B NCOA6 MAGEE1 PCMTD1 LTBP2 MED12 KCNH1 UBQLN3 SLC9A9 COL6A1 OR6M1 KCND2 SH3D19 KCNMA1 SIM1 TP53 FCRL3 NR4A1 MYO1A SLC29A1 LYST ZNF429 PLEKHB1 HK2 GMPR2 TMEM132A CLEC4M DMXL1 FGD1 GUCY2D SNAPC4 SF3B4 CTNNB1 TMEM63A MUC6 YWHAB ZNF217 DCX CALM1 COL7A1 NTNG1 TAS2R43 LRRC31 ZC3H13 RPS6KA6 POU3F3 PAX4 SHLD2 SPEG SLC16A1 THSD7A ZC3H4 SLC6A3 ZNF714 PTH2 FLG2 STXBP5L ZNF318 LRRTM3 DIS3L PDZD7 ARHGAP5 HMGCS1 PRSS3 ZNF558 HTT BRD10 SLC12A3 AQP7 TFDP3 CDC27 ZNF107 PTPRD SART3 SIRPA KMT2C FGF7 NOTCH2 NBPF20 ASAP2 NFE2L3 CSPG4 PCDHA7 FILIP1 UGT3A2 IL13RA2 POLR3B ZFHX4 CCDC13 PASK PARP4 KCTD13 GIMAP8 ZNF184 OR5H14 AHNAK VRK3 ZNF91 GXYLT1 EPB41L2 CSMD1 TOGARAM2 RAB11FIP3 MVK PYHIN1 FOXD4 ZC3H7A CD209 MYO18A MUC17 EBF2 RBM6 ARHGAP24 PSMD7 NPAS3 SOCS4 DND1 ERCC3 FLG ATP6V1B2 LRRC8E ADAM21 SLC17A1 DOCK6 ARHGAP31

Column: mmc4.xls-D_Expressed_predicted_binders-Hugo_Symbol
Genes (119): KCTD13 DDX11 PSMD7 SIRPA KMT2B ZC3H7A NBPF1 ZNF318 CALM1 ZNF107 SART3 MYO18A PRSS3 ZNF217 GIMAP8 NR4A1 UBQLN3 EPB41L2 PCDHA7 SNAPC4 DIS3L ZNF714 ZC3H4 FGFRL1 SLC16A1 PARP4 ZNF512B TMEM132A HMGCS1 SOCS4 SPHKAP MYO1A RAB11FIP3 SF3B4 MED12 HNRNPCL1 NBPF20 ADGRL3 HK2 LRIG3 CCDC13 FRG1 MICB NOTCH2 BRD10 LTBP2 TUSC3 MUC6 PASK FLG2 NCOA6 RUNX3 HTT VRK3 YWHAB CD209 KMT2C WNK3 DMXL1 ZMYND15 SH3D19 NCKAP1 MVK TMEM63A UGT3A2 TP53 SHLD2 ZNF558 PRG4 NPAS3 COL6A1 LRRC31 KCNMA1 RBM6 TAS2R43 OR4K1 ARHGAP31 SLC9A9 SPEG GXYLT1 DND1 HADHB SLC29A1 CDC27 ZC3H13 MAGEE1 FCRL3 PDZD4 TTN KCNH1 POLR3B PAX4 FGD1 ZNF91 LRRC8E GUCY2D SGIP1 ZNF429 COL15A1 DOCK6 AQP7 COL7A1 ASAP2 MED19 ZNF184 ERCC3 CPD FGF7 CTNNB1 PDZD7 TOGARAM2 SIPA1L2 ZFHX4 ATP6V1B2 ARHGAP5 FILIP1 PCMTD1 GMPR2 AHNAK

Column: mmc4.xls-E_Samples_neoepitopes-Hugo_Symbol; mmc4.xls-H_Permutated_samples-Hugo_Symbol
Genes (171): BMS1 ZNF512B UGT3A2 DMXL1 ZNF117 PARP4 SLC29A1 PCMTD1 NPAS3 TNRC18 KRTAP5-7 PAX4 OAF SPEG SHLD2 FILIP1 CTNNB1 FLG2 TAS2R43 MAGEE1 POTEG GUCY2D RBM6 FCRL3 MED19 BRD10 FGF7 SF3B4 SPHKAP NCOA6 PSMD7 MED12 MYO1A SH3D19 OR4K1 CYP2A6 OBSCN UBQLN3 LGALS14 LRIG3 SGIP1 AQP7 SLC12A5 EGR1 NCKAP1 RUNX3 LINGO2 SNAPC4 SIPA1L2 SLC16A1 MLLT3 LRRC31 ZMYND15 VIPR1 LTBP2 PRG4 LCOR LHX2 HMGCS1 KCTD13 TBP SIRPA KIF21A MUC6 KAT6A FRG1 COL15A1 ZFHX4 DDX11 GXYLT1 ARHGAP5 MUC16 INSL6 TMEM132A ARHGAP31 MTCL3 MYO18A NBPF1 ZNF107 ACIN1 HK2 IL17RB BPIFB4 SLC9A9 CALM1 WNK3 HERC2 PHF2 PASK ZNF318 TUBA3C RP1L1 HYAL1 ZC3H7A RAB11FIP3 MICB YWHAB KCNMA1 ZNF558 CSN2 CHAT CALCOCO1 PDZD7 ZNF91 ZNF429 SLC5A1 COL6A3 TMEM63A CPD JAG1 COL7A1 SART3 TP53 TOGARAM2 PRSS3 PTS TRPS1 GMPR2 PABPC1 CCDC13 ZNF549 VRK3 DND1 SOCS4 POLR3B ATXN2 RPE NOTCH2 NBPF20 ATP6V1B2 TUSC3 MFHAS1 TTN PDZD4 SKIDA1 SNX33 FGD1 HADHB DOCK6 ASAP2 NR4A1 AHNAK HTT KMT2C ZC3H4 KCNH1 ZNF714 HNRNPCL1 YY1 ERCC3 LRRC8E ZNF184 DIS3L GIMAP8 ENTR1 CDC27 EPB41L2 FGFRL1 COL6A1 KMT2B MAP2K3 GALNTL6 ACTL9 ADGRL3 ZC3H13 PCDHA7 HNRNPL MVK ZNF217 CD209 RRP12

Column: mmc1.xls-A_Nonsilent_mutations_binary-Hugo_Symbol
Genes (166): AHNAK ZNF558 YWHAB CTNNB1 MYO18A MYO7B USP34 CHPF RPS6KA6 EYS CLEC4M TUSC3 SLC6A3 CSGALNACT2 TMEM132A PTH2 ZC3H7A ASAP2 ZNF512B PSMD7 LRIG3 HTT MYO1A POU3F3 DND1 DDX11 FLG TLR7 SIM1 KMT2B ZNF714 SLC17A1 FCRL3 NR4A1 ZNF184 ARHGAP5 ZNF429 ZNF594 ERCC3 LRRTM3 PARP4 FLG2 SLC9A9 LYST DMXL1 NPAS3 NFE2L3 SGIP1 SLC29A1 CSMD1 FNDC11 PCMTD1 CEP135 PTPRD KCTD13 HMGCS1 CCDC13 SART3 MUC6 SLC12A3 ZC3H4 MED19 OR6M1 NCOA6 PRG4 PYHIN1 SPEG UBQLN3 NBPF20 CDC27 SF3B4 RUNX3 KCNH1 OR5H14 IL13RA2 ZC3H13 TMEM63A BRD10 NCKAP1 GUCY2D SIPA1L2 RAB11FIP3 HNRNPCL1 LRRC8E ZNF91 GMPR2 RYR2 MICB LTBP2 PLEKHB1 ADGRL3 HADHB SREBF2 SHLD2 PRSS3 MUC17 CD209 MVK DCX COL15A1 SNAPC4 PDZD7 GXYLT1 DIS3L OR4K1 ZMYND15 AQP7 ZNF217 FOXF1 BMP5 PAX4 ZFHX4 FOXD4 FGFRL1 DOCK6 CSPG4 EBF2 KCND2 MAGEE1 ZNF318 THSD7A ARHGAP31 CPD COL7A1 NTNG1 TFDP3 TP53 NOTCH2 COL6A1 LRRC31 SIRPA FILIP1 RBM6 GIMAP8 SH3D19 KMT2C TDRKH MED12 STXBP5L ATP6V1B2 ZNF107 NBPF1 POLR3B UGT3A2 TTN SPHKAP FRG1 FGD1 CALM1 SLC16A1 EPB41L2 PCDHA7 VRK3 ARHGAP24 WNK3 MTPAP HK2 PDZD4 PASK FGF7 ADAM21 TOGARAM2 ZNF425 SOCS4 TAS2R43 KCNMA1

Column: mmc1.xls-B_Mutation_cellular_prevalence-Hugo_Symbol; mmc1.xls-C_Exp_SST-RMA_LOESS_norm_log2-Hugo_Symbol; mmc1.xls-D_Expression_SST-RMA_norm_log2-Hugo_Symbol; mmc1.xls-E_Expression_binary-Hugo_Symbol
Genes (248): NES BMP5 ZNF91 TDRD7 HK2 ZNF512B PARP4 TDRKH ZC3H7A MFHAS1 KIF21A PSCA ZC3H13 TMEM63A CHAT SLC18A1 AJAP1 GMPR2 ZNF184 FILIP1 ATP6V1B2 LTBP2 VIPR1 EYS MED12 PDGFRL SPEG PCMTD1 PAX4 BPIFB4 TLR7 THSD7A CSPG4 POTEG IL13RA2 TRPS1 MTPAP PDZD7 CSN2 POU3F3 CYP2A6 MAP2K3 NTNG1 ZNF318 BMS1 LYST POTEE MED19 NCOA6 YWHAB ZNF107 HNRNPL GPR142 DIS3L NBPF20 CLEC4M SIRPA COL6A1 USP34 HYAL1 ZNF117 SART3 DOCK6 FGF7 KRTAP9-4 CSMD1 ZNF425 OR10T2 RUNX3 KCNMA1 PSMD7 FCRL3 DND1 FRG1 POLR3B SF3B4 MED12L CSGALNACT2 ACTL9 MUC3A ADGRL3 GALNTL6 SOCS4 MICB MUC17 TUSC3 PABPC1 SPHKAP CCDC150 LRRTM3 MAGEE1 OR4A16 ERCC3 NOTCH2 NFE2L3 COL15A1 RRP12 NLRP9 MAP3K14 TP53 OR6M1 OBSCN MUC6 FGFRL1 BRD10 GXYLT1 ACIN1 RBM6 ARHGAP31 NR4A1 TAS2R43 AQP7 PRAM1 CROCC EBF2 PTPRD KCNH1 COL7A1 CPD SLC25A5 ANKRD30A PHF2 RYR2 LINGO2 ZMYND15 YY1 WNK3 LRIG3 FNDC11 SLC29A1 ASAP2 LRRC8E CCDC13 SIPA1L2 ZNF217 MUC16 CEP135 COL6A3 LRRC31 ARAP2 PDZD4 OR4K1 SCRN2 ZNF714 TRIM67 MYO7B TMEM132A RPE PTS SLC16A1 FLG2 TNRC18 SHLD2 PRG4 LGALS14 AHNAK SH3D19 SGIP1 JAG1 VRK3 EGR1 TOGARAM2 IL17RB HERC2 ATXN2 KCND2 SIM1 PYHIN1 SNAPC4 MVK SLC17A1 GIMAP8 NCKAP1 SLC12A3 ZNF594 MYO18A DCX PRSS3 RP1L1 SEMA4F MTCL3 OAF GUCY2D EPB41L2 TBP KMT2C SLC6A3 FLG CALCOCO1 NTNG2 CDC27 INSL6 ZC3H4 KCTD13 CD209 MLLT3 TFDP3 RAB11FIP3 TTN HADHB ADAM21 CFAP74 OR5H14 MED28 KMT2B MYO1A ZNF429 DDX11 SLC12A5 HMGCS1 CALM1 RPS6KA6 CTNNB1 ENTR1 PCDHA7 FOXF1 TRIM51 KAT6A SNX33 ZNF549 NBPF1 PTH2 FGD1 STXBP5L SLC9A9 SKIDA1 ARHGAP24 UGT3A2 HTT LCOR ZFHX4 KRTAP5-7 DPY19L4 RPF2 REXO1 LVRN NPAS3 ARHGAP5 PASK ZNF558 HNRNPCL1 LHX2 TEX14 UBQLN3 CHPF DMXL1 FOXD4 PLEKHB1

Column: mmc3.xls-C_IF_quantification-Unnamed_0
Genes (5): CD4 CD68 CD8A CD274 FOXP3

Column: mmc2.xls-H_REACTOME_IMMUNE_SYSTEM-Unnamed_0
Genes (889): NUP85 MEF2A KIF2C UBE2K PSMA8 DEFB121 KIR2DL4 MAP2K7 OTUD5 MAPK12 DCTN2 KIF23 ICOSLG EIF4E3 ARIH2 RAE1 RAET1E FCGR3A UBE2S LY86 ASB1 ASB17 ANAPC2 EP300 PSMD5 HLA-B HMGB1 DEFB104B DEFA6 GBP1 BIRC3 CASP8 PIK3C3 SMURF1 PSMD9 KIR2DL3 RBX1 UBE2H SKP2 PTPRC EIF4A3 C1QB UBE3A SUMO1 CD8B APP CSF2RB KEAP1 UBE2V2 AP2B1 JAML IFNA2 PELI1 HSP90AB1 DEFB108B HERC2 LY96 EIF4G1 STUB1 KPNA3 PIK3R2 DYNC1LI2 MAP3K1 AP1B1 ARIH1 UBE2J2 EGR1 HLA-G SIPA1 KIF2B DEFB118 IFNG TIRAP DEFA3 FBXO2 CASP2 DEFB123 STAT1 C4A PRKCD DEFB114 NUP54 NLRC4 IRF3 RPS6KB2 RNF144B CALR TAP2 LGMN UBE2E3 IKBKB FOS UBE2E2 DYNC1I1 CDH1 SRC S100A12 ATF2 DEFB116 KIR3DL1 CARD11 NLRP1 IKBKE KIFAP3 DEFA1 ASB11 DEFB106B UBE2B DTX3L C4BPB PSMA2 CASP9 RASGRP3 HLA-DRB1 CLTA TNFRSF14 TLR7 DEFB127 EIF4E CFD TLR9 CLTC DEFA4 C8A LILRB2 UBE2D2 ICAM4 WSB1 LBP PSMA7 IL2RG ACTR1A PJA1 FBXO17 CR1 PSMD14 CD14 MRC1 IFNA6 EIF2AK2 PRKACG IFNA5 CDK1 PSMA1 KIR3DL2 MX2 DYNC1I2 C2 PSMB4 ICOS IRF4 NLRX1 MAP2K2 CD55 IL1R2 NLRP3 BCL2 YWHAB CD86 GSK3A SPSB1 UBE2E1 PIAS1 MAP2K6 IP6K2 ENAH HLA-DMA PSME4 UBE2D1 PTK2B ORAI1 CUL2 STAT3 IL1A PSMA4 PSMB8 WAS KLC3 PLCG1 PTPN2 DEFB105B CAPZA1 MAPK8 TRAF3 KLRD1 SEC24B NCK1 RNASEL PPP2R5A TXNIP NUP214 RANBP2 MAPK3 TRIM21 ITPR3 KLC4 STIM1 LCK UBE2G1 CSK SEC61G FBXW8 HLA-DRB5 SIGIRR CTSC PYCARD FYB1 PPP2CA MAP2K4 IFNA8 C6 GBP4 GBP6 MAPK14 UBE2R2 TAP1 HLA-DOA NUP210 PSME1 AKT1 SKP1 PSMA3 SAE1 PIN1 FADD GAN UBE2A PSMB2 P2RX7 RPS6KA2 ITGB2 UBE2F PLCG2 PROS1 OSBPL1A AKT1S1 NUP35 VHL MDM2 CISH ANAPC10 UBA2 HLA-F SEC31A DEFB126 CTSK CBL C8G UBE2W NCF4 SOCS1 TNIP2 DEFB4A CUL7 RASGRP1 RNF138 YWHAZ CD46 RILP CSF2RA NFKBIB CTSD NUP133 IFNGR1 CIITA ADAR PTEN STAT5A BLNK KIF4A NUP188 CD247 TLR3 JAK2 RNF125 PDIA3 CAMK2D IRAK3 NRAS FBXO3 ITPR2 MALT1 FLNB GHR ACTR1B CD28 DEFB130A UBE2L3 C3 DYNC1H1 SIKE1 TLR1 UBE2O ITGB1 NUP42 DEFB119 NFKBIA HLA-C DEFB136 FBXO4 PSMD2 DNM2 PIK3R1 TAX1BP1 ZBP1 KLC2 ASB13 DEFB103B ASB16 IFNA17 STAT2 IFNAR1 UBE2N PPP2R5C RIPK1 RPS6KA5 CARD9 IFNA21 RNF25 DEFB113 KLHL9 PRSS2 MAPKAPK2 LAT TRIM63 TRIM36 KLRC1 IL3RA C9 CD44 CRP LILRA1 KPNA1 CD160 IL6R PSME2 PDPK1 HSP90B1 IRF1 DCTN3 CD3E LILRB1 LILRB4 SEC13 CTSB CYBB CUL1 OAS3 UBE2Z IL3 SHC1 PSMD4 MAPK11 DUSP6 MAPK7 PPP2CB IRF8 TSC2 RIGI JAK3 SAA1 KIR2DL1 CDKN1A ERAP1 ASB7 PPP2R1B UBA52 SH3KBP1 IFNA7 CFHR3 NOD1 KLC1 IL7R SPSB4 KPNA4 FBXW11 ANAPC4 ZBTB16 IFNA10 AKT2 MAPK1 RAPGEF3 CDC16 DUSP3 CD80 SEC23A CRKL UBA3 MAP2K3 CAPZA2 NCAM1 NUP62 TRIB3 DEFB103A CD8A PTPN6 KIF4B IFITM3 SEC24D PTPN1 NUP37 ANAPC7 AP1G1 NUP205 DEFB112 C1QA MAP2K1 AP2M1 CAMK2A RELA CD274 RBCK1 PIK3CD CNPY3 MRC2 CASP10 PANX1 MASP1 PSMB5 VAV1 DET1 PJA2 CD34 IFIH1 EIF4A1 PRKCB THEM4 ICAM3 C8B SYK DZIP3 LYN MYD88 NUP153 STAT5B IFNA4 CTLA4 DHX58 HERC5 TPP2 PRKACA TRAT1 RNF135 IRAK2 UBE3C OAS1 CD40 ICAM2 C1QC HLA-DPB1 GRB2 TANK TAB1 PSMB7 KPNA5 CDC23 MAPK13 NUP107 PPP2R5D FYN PSMD6 DEFB110 WWP1 UBE2U RAB7A TRIM37 IRF5 FOXO4 CTSO PRL DEFB1 SEC61B MLST8 DEFB129 CD79A NCF2 ASB12 ULBP3 CD3D PSMD13 IFI35 EVL PIK3R3 AP1S1 GBP2 DEFB131A UBA7 TPR ITK CASP4 FOXO1 DCTN4 TRIM25 ANAPC13 CD200R1 PSMD8 CD96 PSMD7 ITGB5 RAPGEF4 UBR4 PCBP2 RNF6 RIPK2 TRAF2 ELK1 ASB5 RICTOR DNM1 KIF5B HLA-DOB IL6ST UBA1 BIRC2 HLA-DQA2 TLR6 PIK3R4 DCTN1 IFIT2 KPNA2 CDC27 BLMH AP1M2 CREB1 CHUK PPP2R5B PAK2 DEFB115 ANAPC11 RNF41 ANAPC1 ZAP70 PDCD1 SEC61A2 KIF26A HUWE1 TAB2 UBE3B CRK DUSP4 IRS1 CD36 SAR1B PIK3CA AP2A1 CTSH MKRN1 FCGR2B MEF2C NFKB2 MASP2 SQSTM1 CANX CDC34 NECTIN2 PRKCSH MX1 NFKBIE BCL2L1 SP100 DEFB107B CALM3 ASB6 PSMC5 TXN IRAK4 IFNAR2 CD40LG MTOR CSF2 CD81 NUP155 ISG20 HLA-A IRAK1 UBE2Q2 NLRC5 TICAM1 CD19 IFNGR2 TOLLIP PPP2R1A IRF9 PAG1 TLR4 DEFB104A HGF ISG15 UBE2G2 NUP88 NUP93 RPS6KA1 ULBP1 IFI27 ATG12 PML PSMC6 USP18 PSMB1 RAP1GAP DCTN6 MAVS IL2RA SPSB2 OASL TBK1 IL1B HCK CASP1 SOS1 ITGAL KIF3B HLA-DQA1 SPTBN2 PHLPP1 RCHY1 IFNA14 PSMF1 CFH PPM1B KIF20A CD74 PRKACB IL1RN RIPK3 MT2A ITGB7 AAAS SEC61A1 PSMC2 PAK1 PSMB9 CFB PIK3CB MAPK10 ART1 IL5 HSPA5 RAC1 RNF4 REL PRKG1 IFIT3 PSMA6 PTAFR IFIT1 PSMB3 ATG7 CD226 MAPKAPK3 CCR2 RPS27A CCR6 IRF2 KRAS TRIP12 DEFB4B SMURF2 UBR1 KLHL20 MAP3K7 DEFB124 CRTAM CREBBP DYNC2H1 UBE2C UBA6 CALM1 PSMA5 IRS2 CXADR UBR2 DCTN5 DEFA5 PRKN ASB9 PSMC4 CBLB TYK2 LILRB5 PSMB6 UBE2L6 DCAF1 SEH1L ASB2 UNC93B1 PELI2 CUL5 PSMC3 RAP1B DEFB107A RPS6KA3 SOCS3 UBE2D4 AKT3 MAP3K8 GH2 LRRC41 DYNLL2 UBE2J1 C5 AP2A2 MAP3K3 SH3GL2 EIF4E2 ANAPC5 AP1M1 KIF15 IFNA1 AIM2 HLA-DMB GBP5 CD79B CFI UBE4A HECTD3 RAP1GAP2 DEFA1B LGALS3 DEFB105A CDC20 KPNB1 CTSA HLA-DPA1 JAK1 IL6 POM121 IKBKG YES1 C1S ARF1 ELOB NOD2 FBXO27 IL2RB UBE2M RAF1 MBL2 DEFB132 MEFV S100B DEFB125 RASGRP2 NPEPPS RNF123 DEFB134 PSMD3 IL18 CD207 CUL3 PRKCQ BTK HRAS UBE2D3 BAD LRR1 MAPK9 IL1R1 GBP7 DEFB135 CYBA TLR2 RNF34 PEDS1-UBE2V1 KLHL13 TLR10 CDC26 PSMC1 LILRB3 IFI6 CDC42 KIF22 RAPGEF1 SOCS2 UBE2Q1 TNFAIP3 BTRC PSMD12 RAP1A PSMD10 CD180 KIR2DS2 TRIM9 PIK3AP1 VCAM1 EEA1 ITGAV GRAP2 UBOX5 FBXW7 PSTPIP1 ASB4 PVR IL1RAP C7 PSMD1 ECSIT IL5RA ICAM1 ASB3 TRIM11 RNF182 KLRK1 XAF1 DYNLL1 UBA5 IRF6 DUSP7 DDOST FOXO3 BLK FBXO6 ASB8 IFITM1 JUN CSH1 IFITM2 DYNC2LI1 PRLR FBXO44 CAMK2B FCGR1A DEFB128 TYROBP MAPKAP1 NUP43 IL2 CALM2 OAS2 IFNA16 PELI3 TAB3 VASP NUP50 BTLA RNF220 PPP2R5E CD4 SH2B1 IRF7 GAB2 C4BPA INPPL1 CTSF EIF4A2 EIF4G3 AGER EIF4G2 B2M ULBP2 KIF2A KIF18A PSMD11 LRSAM1 ADAM17 PDCD1LG2 ATF1 TEC SELL HCST PSMB10 ATG5 KIF3C LCP2 TRAF6 AP2S1 ELOC GH1 SEC24C KIF5A CYLD NEDD4 ASB15 TICAM2 CTSS CDKN1B LNPEP TLR8 IL7 CD3G IFNB1 KIF11 BCL10 NR4A1 AP1S2 RACGAP1 DEFB106A TLR5 TRIM32

Column: mmc2.xls-I_KEGG_SYSTEMIC_LUPUS_ERYTHEMAT-Unnamed_0
Genes (127): H3-3A H4C8 C1S H4C14 H2AC4 H2BC15 H2AZ1 H2BC26 H4C12 H3C11 IL10 H4C4 ACTN1 H2AC16 HLA-DQB1 H2BC1 C8B ACTN4 H2BC3 CD86 H2AC13 FCGR2A H2AC20 HLA-DQA2 H4C3 H2AC12 H3C6 TNF HLA-DRA H2AC25 H2AC18 SNRPD3 H4C16 H3C7 HLA-DPB1 H2AJ H4C2 CD80 H2AB2 H3C8 H3-3B H2BC17 CD40 H2BC9 H2BW2 C1QB C2 H3C10 CTSG H4C11 CD28 C4A C8G GRIN2A C8A H2AC21 HLA-DOA H2BC11 H2AC17 H2AC15 H2AC8 H2AX H3C3 IFNG H3C1 CD40LG C4B H2BC12 HLA-DRB5 H4C13 H2AB1 GRIN2B C1QA HLA-DRB1 H2BC5 RO60 FCGR3B C5 H2BC21 C6 SNRPD1 MACROH2A1 H4C1 FCGR3A H2AC7 H4C7 H2BC14 TRIM21 ACTN2 H2AC14 H2AZ2 H4C6 ELANE C7 C3 H3C4 H3-5 C1QC C1R H3C13 H2AC19 H2BC13 H4C9 FCGR2B C9 H2BC18 H3-4 H3C12 HLA-DMB SSB HLA-DMA H3C2 H2BW1 H4C5 H2AC1 H2AC11 HLA-DOB H2AB3 FCGR1A HLA-DQA1 HLA-DPA1 H2AC6 H3C14 SNRPB H4C15 H3C15 MACROH2A2

Column: mmc2.xls-J_REACTOME_TCR_SIGNALING-Unnamed_0
Genes (51): CHUK HLA-DQA1 CD3G PAK2 HLA-DPB1 NCK1 PIK3R1 PTPRC PTEN EVL ITK PAG1 PRKCQ PLCG1 CSK HLA-DPA1 ENAH HLA-DQA2 PIK3R2 HLA-DRB5 PAK1 CD4 PIK3CB MALT1 RELA CD247 HLA-DRB1 GRAP2 UBE2N LCK PIK3CA NFKBIA CD3D IKBKG VASP PEDS1-UBE2V1 TAB2 CD3E TRAT1 FYB1 RIPK2 CARD11 ZAP70 MAP3K7 PDPK1 WAS IKBKB TRAF6 BCL10 LCP2 LAT

Column: mmc2.xls-K_KEGG_WNT_SIGNALING_PATHWAY-Unnamed_0
Genes (149): ROCK2 MMP7 TBL1X WNT9A SKP1 PRKCB WNT10A RHOA GSK3B PPP2CB MAP3K7 FZD2 TCF7L1 FZD7 CCND1 RBX1 AXIN1 PRICKLE2 CCND2 PPP3CA BTRC FZD4 WNT8A WNT7B TBL1XR1 PRKCA CREBBP CTBP2 TP53 PLCB2 CSNK1E WNT1 SMAD3 PRKACG DKK2 WNT9B SMAD4 MAPK9 CTNNBIP1 LEF1 RAC1 NFATC4 MAPK8 PPP2R5D SFRP2 WNT8B SFRP5 TBL1Y RAC3 CHP2 CACYBP CSNK2B CHD8 JUN SIAH1 FZD5 WNT10B WNT6 PPP2R5E PPP2CA DVL3 PLCB3 VANGL1 FRAT2 CAMK2D CXXC4 SMAD2 SOX17 LRP6 CTNNB1 WNT2B PPP3R2 CAMK2A MAPK10 PRKCG APC PPP3CB WNT16 CSNK2A1 CER1 DVL2 WNT4 EP300 CSNK2A2 NFATC1 PLCB4 CAMK2B PPP2R5B LRP5 DAAM1 CUL1 DAAM2 CTBP1 MYC PPP2R5A NFATC3 PRKACB NKD2 DKK1 FZD10 PPP3R1 TCF7L2 PPP3CC WNT7A FZD8 CCND3 PSEN1 CSNK1A1L NKD1 FZD9 APC2 PRKX NLK SENP2 FRAT1 PLCB1 SFRP1 WNT5A FOSL1 WNT2 DKK4 SFRP4 PORCN NFAT5 RAC2 WNT3A TCF7 PPARD CAMK2G DVL1 WIF1 PPP2R1B PPP2R1A FZD1 FZD6 WNT11 CSNK1A1 FBXW11 WNT5B NFATC2 ROCK1 PRKACA FZD3 RUVBL1 AXIN2 PRICKLE1 PPP2R5C VANGL2 WNT3

Column: mmc5.xls-B_Tcell-neoepitope_challenge-Hugo_Symbol
Genes (41): GMPR2 ZC3H4 FLG2 KCNH1 MYO1A HMGCS1 RBM6 CTNNB1 GXYLT1 SH3D19 GIMAP8 UGT3A2 MICB COL15A1 TTN KMT2B LRRC8E MED12 NPAS3 ARHGAP31 SOCS4 LRIG3 OR4K1 SIPA1L2 ASAP2 ZC3H7A MUC6 PCMTD1 SLC9A9 FCRL3 YWHAB SPHKAP TUSC3 FILIP1 HADHB AHNAK DDX11 SPEG LRRC31 FRG1 TP53
